Gene lists read by software from the paper's tables and supplementary files (Rummagene). Names were converted to human gene symbols, whatever the organism studied; row order is not kept.

Genes (13): CACNA2D1, DCC, KCNQ2, MTCL1, NMT2, NRGN, ORMDL1, ORMDL2, PQBP1, PRRC2A, RRAGB, SCG5, SELENOM
Column: cells-14-01394.nxml-Table_2-Gene_Names

Paper: PMC12428458
